Paper: PMC11979120
Gene lists read by software from the paper's tables and supplementary files (Rummagene). Names were converted to human gene symbols, whatever the organism studied; row order is not kept.

Column: fimmu-16-1553554.nxml-Table_1-Unnamed_0
Genes (30): CASQ1, TMPRSS3, HAAO, FLVCR2, IL33R, CX3CR1, TNFRSF13B, ENOX1, ATP1A4, IRF5, KCNQ3, SLC12A8, TNFRSF8, IL1R1, CLNK, OTOF, PLS3, ADPRH, BTNL8, CHRNA2, XCL1, PHKA1, IL18RAP, TNFRSF11A, RYR1, EBI3, CCR8, TMPRSS6, IL12RB2, PIEZO2

Column: fimmu-16-1553554.nxml-Table_1-Name_alias
Genes (29): RELN, FN1, ITGB8, FST, OXER1, CAV1, LAMA2, TSPAN13, PCDH7, FANK1, A2M, ROR1, BMAL2, PTGS2, CREB3L3, HGF, THSD7A, CLEC17A, HMOX1, NRP1, FAT3, CNR2, NHS, LYN, ENPP3, SIGLEC10, CLDN16, SLIT1, TUBA3E

Column: Table1.xls-tTreg_Expression_Signature-ensembl_gene_id
Genes (1146): ANGPTL6, DTX4, AFAP1L1, ITGB8, NEK3, PON2, RPL26, OSBPL3, MDK, TANC1, RHOBTB3, CD1C, MCF2L2, PNOC, CARMIL1, SLC43A2, LMCD1, HS3ST1, FSBP, MME, ADGRV1, SLITRK1, COL6A3, CRACD, CHI3L2, TYMS, SLC35G3, PCDH12, CMYA5, ICA1L, DIP2C, ADPRH, ABCA13, REL, PPFIBP2, PTGIR, LACC1, CABLES1, MICB, SKA3, BBS12, SULT1B1, CYP7B1, C8orf88, LONRF1, SLCO4C1, FLNA, CFLAR, MPST, PTCHD1, SPTBN2, SIPA1L2, S100A4, F5, INPP5F, YPEL4, MCTP1, LOC102723996, PCBD1, CRIP1, IL33R, SSX2IP, TTC39B, LRRC8D, ST8SIA1, ANKRD34A, B4GALT5, PYCR1, UCK2, BCL2L1, LRP12, FAM43A, CD226, TGFA, DMTN, LRRC4B, SGPP2, ADAM23, IER5, RAB27B, HAAO, PPP1R3F, MEX3C, ARHGAP19, ZNF215, TNFRSF10D, SYDE2, CNR2, PSD, DAB2IP, ROM1, SFMBT1, RASGRP4, SEC14L2, CXCR3, PLEKHG1, ZNF704, CTTNBP2NL, CRTAP, MDGA1, OSM, NSG1, SLC22A5, PCED1B, FAM111B, HPGD, ADA2, JAKMIP1, CPQ, ATP2C1, PLPP3, ACOT9, PHEX, HHIP, SEPTIN5, FOXP4, GNG8, IL7R, BCL3, P2RX5, EVI5, PYGB, VIPR1, ARAP3, PITPNM2, ZG16B, CENPF, CTDSPL, NIBAN1, ASNS, ORAI3, PREX1, EOGT, KLF6, ELAPOR1, CAMK4, TPD52, ST6GALNAC3, NAA16, USP44, CENPVL1, TSPAN32, MRC1, MEI1, CXADR, GAB2, TRAT1, NET1, ABCA2, SELP, DLG4, TLR7, HLA-DPB1, GAB1, CREB3L2, RNF175, HCAR1, IRF4, FZD3, TNIP1, FBXO34, NPTXR, ABAT, UST, PDE4A, FCHO2, TBC1D8, DST, DDIAS, TSPAN9, C2orf15, ADCY9, FBP1, MKI67, CDC42BPB, SLC18A2, TNFRSF11A, SYP, DDR1, ARSD, PIK3R6, APOBEC3C, NPAS2, FBLN2, ATXN1, UBE2QL1, ARRB1, MZB1, CCDC159, GPRIN3, EFHC1, CHST7, SERINC5, DNPH1, FCHSD1, RFTN1, PRKCA, SLC27A3, PMAIP1, PHLDB2, MAP3K14, SLC25A4, RGS16, SLC25A29, RASAL1, TAFA2, CLIC5, TTC7A, NFIA, DCHS2, MAOB, GIMAP5, RAB11FIP1, CLSTN2, LSR, GNG4, REPS2, WNT5A, RBM11, CCNB2, PIEZO2, CLMN, SUOX, WASF1, SPARC, GADD45G, GPD1L, HAVCR1, KLLN, ZDHHC23, LY86, CELSR3, NPW, G6PC3, ZC3H12D, HMGN5, PERP, PDLIM7, CLEC17A, FABP5, SLC40A1, PI16, CD74, TRAF1, RBM47, KLHL29, KANK3, LZTFL1, TOR4A, KCNQ3, NLRP6, IL15RA, SMPD3, PLAGL2, EDAR, GPR183, WWTR1, CHRNA2, TP53I11, ALDH1B1, AHNAK, SQLE, RASL11A, TJP2, DAPK2, GRIN3A, IGFBP5, KIRREL1, THSD7A, GBP4, GPR155, RNPEPL1, MYO7A, LPL, CDC7, CADM4, PAM, CELA1, CHST11, RIMS3, PLAC8, GNG7, TMEM62, ENPP5, CD40LG, CD79B, PCDH9, ATP1A4, FAR2, TBC1D4, FAABTP, HRH2, FANCL, SH3TC1, CDC50B, NUCB2, ANXA1, RASGRF2, NR4A3, CACNA2D2, CD274, AOAH, SEC14L1, ITPR1, MB21D2, CX3CR1, ACSL6, ETNK2, CLIC4, CENPM, PLXNB2, ENPP3, KIF26B, MCC, IGFBP4, LTA, IL12RB2, QPCT, ITGB7, PTAFR, KLHL22, BMAL2, AHR, SLC35F2, CST7, KIF24, ADAMTS1, ZNF462, RELL1, IL21R, SARM1, TMT1A, TRIB1, AFAP1L2, METTL24, REEP2, ZC3H7A, ZNF619, P2RY10, LMO4, ZNF221, SWAP70, HACD1, TNFAIP3, PDZD4, ADARB1, CTSZ, LAMA2, ITPRIPL1, GCSAM, ZNF662, HMCN1, KANK1, TNFRSF1B, SMAD1, CCDC102B, CD109, ULK2, SDCBP, SLC35B2, HKDC1, RORA, NTNG2, REC8, AMIGO1, WNT10A, GFI1, FAS, SDC4, SH3BP5, MGAT4A, TRAF2, PADI4, CNN3, AKR1C1, GTSF1L, RELN, TMPRSS13, ZSCAN9, GRINA, WWC2, ZNF467, NINJ1, PTPN14, HLA-DQB1, COL6A2, SLC20A1, TSHR, ARPP21, DOCK5, PCDH7, ADD2, TUBA3D, IFNAR2, CD83, C1QTNF6, NIBAN3, KAZN, IVNS1ABP, EPS8L2, C2CD4D, ALCAM, EPAS1, ATP6V0E2, SLC35F6, PLCG2, OTOF, SORBS3, SLC6A6, FRRS1, CTTN, NUDT11, RUNX1, SLC29A1, PNP, GUCY1B1, CDCP1, PLN, ZNF608, CR1, PDE4DIP, TYMP, FRMD6, IMPA2, SYTL3, TMEM120A, TASL, ADAMTS17, HELB, FAM86B1, CUX2, PTPRJ, LPCAT2, ADGRE1, SMARCD3, RLN1, GLB1L3, NIBAN2, LAG3, RYR1, RNASE6, RELB, CHAC2, MTUS1, RPS3A, ZNF563, BANK1, TMEM229B, TDRD12, ISM1, LMNA, CHGB, VCL, NEURL1, FLVCR2, TRIM46, HLA-A, BCL6, EXD3, MARVELD1, CBX7, ADAM12, DNAH8, ANKRD55, LGALSL, RAB31, CCL22, IRAK3, LRIG1, AKAP6, TBC1D5, IRF8, ITGAL, ANKRD33B, RAB23, SMS, HOPX, NFKB2, AJM1, DUSP14, APLP2, ITFG1, STOX1, GRB10, BUB1B, M6PR, NCR3, DNM3, ARHGAP32, CHLSN, GCLC, SNX33, GABARAPL1, EPHA2, CREB3L3, CDHR1, AHRR, PTPRO, DAZL, ARHGEF12, LRRC4, CLEC4A, FCRL3, SPECC1, NRROS, SNED1, MAP3K5, HTR4, CDC14B, VASH1, SLCO3A1, PCK2, PHKA1, SHTN1, ARRDC3, ESCO2, TMEM106A, SLC30A4, JAG2, NETO2, MYO1G, STX11, TICRR, DNMBP, IRF5, FRY, CEBPB, LENG9, TAGLN2, SAMSN1, ACTN1, CAMKK1, HILPDA, GABRD, BAG3, RGMB, PRKD3, CXXC5, ANK3, TBXAS1, FAM184A, GPR68, FAM20A, CD300A, MRC2, PLXDC1, CD200, SETD7, IL10RA, CCDC81, NCF4, TMEM220, CPM, PRR5L, SYTL2, GBP1, SETBP1, SIAH3, TNFSF13B, DLGAP4, CRTAM, NDC80, MCAM, GBP5, TENT5C, SVOPL, FHIT, F2R, TFEB, E2F3, IL18R1, MAGI3, THEM5, GRK3, CDK1, KLRG1, SCML4, PLEK2, CDH1, BCL2L14, ERRFI1, ANKS6, HVCN1, SLC41A2, RAD54B, FAM110A, FOXO1, ASPNAT, DUSP4, FOXP3, CLDN16, RSAD2, HOOK1, ARG1, FHL2, ABCB10, ASB9, IMPG2, UPP1, TP53INP1, MARCHF3, TFRC, CLIP2, LAYN, DUSP5, AKR1C2, TIFA, FZD6, ENPP2, CFAP95, SLC1A5, TLR5, GPR15, EDNRB, S1PR4, CAMSAP2, TMPRSS6, NT5C, CSGALNACT1, TSPAN13, FAM135A, PTMS, YES1, MEOX1, MYO5C, SLAMF6, IKZF4, VSIG4, ATOX1, PFKFB2, IER3, GPR161, PHLDA1, SMARCA2, NFKBIZ, P2RY1, ALS2CL, BTNL8, TIGAR, ZBP1, GIPC3, MICAL3, NOTCH1, ITGA6, CPNE2, IGSF9B, PZP, DLL1, PDCD1, PALS2, IKZF2, ZDHHC24, CAV1, SCN3A, CKAP4, JAML, SRGAP3, CCDC171, OXER1, TKTL1, GZMA, DLD, OTUD7B, BCAT1, PRRT3, TMEM191C, PRF1, NTRK1, NELL2, GOLGA7B, IFNLR1, LRRN3, CD58, DUSP16, LIPN, SSH3, GNAI1, STAT4, ADGRB2, MTSS2, CIMAP1B, ADAT2, TNFRSF18, NAGA, CHST12, CHST2, FAT3, ANTKMT, RAB37, MBOAT2, PALD1, SLC37A2, PROB1, ANKRD6, KCNK5, CIAPIN1, ADCY3, AXIN2, TRABD2A, NIPAL2, PCNX2, TMEM140, INPP1, PRTFDC1, FGFR3, FAXDC2, CDK18, E2F2, NRSN2, CPE, ACVR2A, TBX21, IL2RA, HES4, CD200R1, CENPU, ZNF660, DEPTOR, UTS2, TC2N, WNT10B, SLC14A1, HECTD2, SEMA6A, MAGEH1, ARSG, RNF144A, CLSPN, CAPN2, GP5, AKTIP, CHRNA6, PTCH1, SESN1, MERTK, SLC12A8, DRC2, TIGIT, PKIG, SPOCK3, HGF, MAP3K8, BBOF1, ARHGEF3, TNFRSF13B, ARHGEF37, GBP2, CELSR2, PHC1, CD101, ESPL1, BHLHE40, BCL2A1, USP51, BFSP2, TUBA3E, MGST2, RPL21, ZC3H12A, CSF2RB, PLAGL1, ARHGAP18, SLC6A20, PRDM8, DPPA4, CASK, PTGER2, BST2, DMXL2, ZNF774, GLB1, WDR27, DOCK1, FN1, FUT8, SLC43A1, DGKH, PARVB, SESN3, SLC2A13, PIK3AP1, STX7, RGS1, ST6GALNAC1, ZBTB38, LAMP3, FLOT2, RAP1GAP2, GIMAP8, IL1R1, CSMD1, EPB41L2, FGFRL1, GPR146, CACNB2, TLR2, ACTA2, BPGM, OPCML, PEAK1, HDAC9, ELFN1, DTX1, ST3GAL6, PHTF1, LAIR2, RNF212, C12orf42, LINGO3, PRR5, MND1, SKAP2, GK, CD82, NPDC1, FBLN7, ZBTB18, LGALS9, NDNF, DUSP10, FUOM, FAM241A, PTGS2, ARRB2, ZCCHC24, TMEM71, GOLIM4, TLR1, RIPOR2, DHRS7, NAALADL1, COL9A2, GLCCI1, TNFSF12, TSKU, WIPI1, COL1A2, ACER3, LTB4R, MYO1C, TNFRSF4, RHOBTB1, MTURN, PLS3, FANK1, ST7, ITGA1, COL1A1, GASK1A, FGD6, STAM, PRXL2A, VDR, TNFSF11, AIF1L, CD244, ZC3H12C, EFHD2, CYSLTR1, RGPD2, NEGR1, MRPS28, PPP1R12B, TSHZ2, LYST, LFNG, SCN9A, EPHA1, IZUMO4, POU2F2, ENOX1, RASSF8, ZNF334, ADAMTSL2, TMED8, CACNA1I, THG1L, RNF43, SLC22A15, CATSPERB, SAMD4A, AKR1C3, GADD45A, SHMT2, NDFIP1, FHL3, RAI2, STX3, CDC14A, SMIM24, ADPRM, ABCB1, MEGF6, DENND5A, STAC, CCR9, DUSP2, PLEKHF1, XCL1, GPA33, TMEM64, IL4R, CASS4, ALDH7A1, ZFPM1, WHRN, ZFTA, ELAVL4, CD151, FCGRT, IKZF3, NLRP14, TTC7B, AUTS2, ATP1B1, CSF1, EPHA4, SPINT1, KBTBD11, FNDC3B, CR2, BIRC3, PGLYRP2, UBE2T, BRIP1, CASQ1, TGIF1, CDC42BPA, TXNDC11, TPST1, RASGRF1, BATF, MPZL2, EEPD1, KIAA1614, PIGV, FBN1, IFIT2, RIPK2, ITIH5, B3GNT2, KLHDC7B, SGPP1, TMCC3, IL2RB, AFF3, FGFBP2, CTPS2, VOPP1, TSPO, POC1A, RCN3, NRIP1, ELF4, MED12L, ENC1, CCDC122, LCOR, CLNK, NCALD, SH3BGR, DIRAS3, CEP170B, FST, TNFRSF9, NABP1, AMPH, GNB4, CCR8, CDK14, CXCR5, EVA1A, C3orf62, SPRY4, LAMB1, ANXA4, SP140, PYHIN1, CCDC50, MICAL2, SPRY2, COA6, PRDM11, TSPAN5, NCF2, SIGLEC10, MTSS1, NEXN, ZCCHC12, LRRN1, PAOX, NRP1, FZD1, CHD7, HS3ST3B1, MAN1A1, DACT1, CALHM6, CYTH3, MYO1F, AKAP5, HDGFL3, SMIM3, HMOX1, KCNS3, POLQ, ENOX2, HIP1, MFSD2A, NEB, PARP8, TP53INP2, HPSE, FUCA2, SPTBN5, GADD45B, TMIE, LDB2, ICAM1, CD79A, BBC3, VIM, B3GNT5, RHOU, RAB30, EBI3, TMCC2, RARG, TIGD2, NHS, TNFRSF8, RBMS3, KIAA1671, S100B, PRMT8, LAPTM4B, A2M, LZTS1, ENPP4, HTR2B, NFKBIA, ITSN1, GARRE1, RPS15A, FLT3LG, GCNT2, TMEM200A, RAB33A, LRRC32, PHKB, RXRA, PRDM1, EPHX2, FBXO2, SAE1, SEMA7A, IFT81, SYT11, PTPN3, TRPC1, NFKBIE, HBEGF, RBFOX2, ACTG2, OAF, IL18RAP, TMPRSS3, SLC9B2, PHLPP1, CLDN1, OSBPL1A, GINS1, ECT2, MEST, ACTN2, ZNRF3, C3orf52, GPR65, LYN, CRACDL, RAB3A, SPATA31H1, TRIM2, MPP7, CMTM7, NTRK3, MTHFD2, HAPLN3, CTLA4, DRP2, SLC9A7, CASP10, SOX8, PANK1, FGL2, FAM124B, LIPC, LRRC75A, SECTM1, HABP4, PTPRB, CD27, RNF157, SPEG, MAP2K1, DNAH6, LDLRAD4, TMSB10, PIM2, PELI1, TCEAL3, SLIT1, TNIP3, CYP2J2, RFLNB, CPD, EXTL2, NECAB1, MAP7, NEBL, NOSIP, IGSF3, TBK1, C3AR1, DNAI4, NDST3, ROR1, SPATS2L, FADS1, ITGA5, KRT2, SPOPL, PRICKLE1, SERPINB9, ZNF280B, RFESD, ICA1, CEP112, SLC15A3, NHSL3, NCR3LG1, MFHAS1, PCSK5, CPXM1, ALDH4A1, TEC

Column: Table1.xls-tTreg_Expression_Signature-hgnc_symbol
Genes (1145): SERINC5, ACTG2, DDR1, RAD54B, LYN, PRKD3, RAB31, FCRL3, CLSPN, KLHDC7B, CLDN16, CYSLTR1, BCL3, DOCK1, PTPRJ, ELF4, HTR4, TBX21, BCL2A1, MAOB, ENOX2, FRRS1, NEURL1, ESPL1, ANKRD55, SLC25A29, TKTL1, CASP10, TMEM191C, CELSR2, TANC1, TFEB, CELA1, UPP1, NINJ1, MTUS1, IFNLR1, TMEM140, PCNX2, PRR5, LRIG1, M6PR, P2RX5, ADAM12, PNOC, CHST7, TNFRSF11A, CRTAP, ADAMTSL2, CDHR1, ABCA13, NSG1, CAMSAP2, MICB, PHLDA1, SMARCD3, CALHM6, PRMT8, TSPAN13, TGFA, SCN3A, TBK1, ARRB1, CDK14, ANKRD33B, SLC12A8, MCF2L2, EEPD1, HDAC9, PIM2, CD40LG, HLA-DQB1, TMEM71, YES1, OSBPL3, TBC1D8, CDC42BPA, PTCHD1, CD82, TSPO, CHLSN, ATP1A4, ADGRB2, RIPK2, STOX1, ICA1L, IL2RB, ENPP3, PITPNM2, NFKBIA, GIMAP5, EBI3, FANCL, CXCR5, NEXN, TP53INP2, ANTKMT, STX7, GASK1A, KANK3, RASSF8, MICAL2, BBS12, IFT81, DOCK5, RNF175, DIP2C, BFSP2, FBXO2, NUCB2, NDFIP1, PRR5L, FSBP, BPGM, LFNG, CLIC4, KIAA1614, MCAM, LDLRAD4, HAVCR1, HMCN1, BRIP1, ADPRH, ST3GAL6, DIRAS3, LAPTM4B, C3AR1, MTSS1, NEBL, CD151, ZBTB38, ELAPOR1, COA6, FZD1, AHR, C1QTNF6, COL9A2, FAM110A, ACOT9, SHMT2, FGD6, PTCH1, F5, KLRG1, CDK18, GAB2, EVA1A, TDRD12, NAALADL1, MAGI3, MICAL3, SDCBP, IGSF9B, SLC18A2, CLIC5, AFF3, SLITRK1, UTS2, TMED8, DUSP5, HLA-A, IMPA2, GRK3, WNT10B, MDGA1, WASF1, DRC2, AKR1C1, MAN1A1, SLC6A6, MZB1, CHI3L2, LGALS9, FAM111B, MKI67, NIBAN1, CCR9, SLC20A1, NEB, CPE, DNAH6, CMYA5, SETD7, STAC, CASK, DUSP2, PFKFB2, MYO1G, CYTH3, ATXN1, PKIG, CTSZ, DUSP16, SMIM3, CATSPERB, TLR2, CAMKK1, HAPLN3, RAB37, SLC14A1, GCLC, LRRC75A, CPD, IL21R, BANK1, TICRR, GADD45G, CCDC171, RBM11, CLNK, FUOM, PLCG2, HLA-DPB1, PRTFDC1, TRIM46, PLXNB2, CLIP2, GNG7, SEC14L2, TC2N, SLC6A20, DHRS7, IKZF2, CCR8, KIF26B, NDC80, OAF, SDC4, SPRY4, OTOF, CNR2, AKTIP, ASB9, SYDE2, DAPK2, ZNF608, MTHFD2, AMPH, GPR161, SKA3, SKAP2, SLAMF6, SLC30A4, CFAP95, LYST, CAV1, C2CD4D, NFIA, UBE2QL1, APLP2, FCHO2, GADD45A, SECTM1, HDGFL3, TOR4A, MFHAS1, WHRN, CCDC81, CHD7, AOAH, TPST1, TAFA2, SORBS3, CSGALNACT1, PCDH7, EPHA1, PCDH12, MND1, ALS2CL, PTPN14, HOPX, SLC9B2, CBX7, TTC7A, NABP1, RASGRF1, PRDM8, TUBA3E, ZC3H12A, GLCCI1, ENOX1, MGST2, PEAK1, SPATS2L, PYHIN1, FAR2, PTGIR, SMS, LMNA, FHL3, CASQ1, TRPC1, TMCC2, LRRC4B, SNX33, ALCAM, ACTN2, ROM1, PADI4, CX3CR1, RPL21, IL33R, TNFRSF18, ELFN1, EVI5, FAS, SSH3, LPCAT2, SUOX, KLHL29, ARSG, KCNK5, AKAP6, TNFSF12, PIK3R6, NECAB1, ERRFI1, MPZL2, CEP170B, PHC1, SCML4, THSD7A, ARHGAP19, CELSR3, TUBA3D, SLCO4C1, TGIF1, QPCT, SPRY2, SRGAP3, MME, ROR1, CDK1, RAB23, FAM241A, ESCO2, SMARCA2, NPW, CHRNA6, SAMD4A, ITGA6, POLQ, IL10RA, LRP12, ARHGAP18, DNPH1, TTC7B, CENPVL1, CTTN, ADA2, PDCD1, PLAGL2, SLIT1, SLC41A2, FLT3LG, ICA1, E2F2, RNF157, NUDT11, SLC35F6, SPINT1, TMEM106A, HAAO, EXTL2, SPARC, RNPEPL1, BTNL8, IL15RA, FOXP4, NLRP6, MYO1C, FANK1, ITGAL, PAOX, CREB3L2, MARVELD1, SOX8, SH3BGR, TNFRSF8, ANK3, IKZF4, JAG2, RGPD2, SHTN1, GNAI1, CENPU, RELB, RAB33A, FAABTP, DMTN, GADD45B, KLF6, ORAI3, AKR1C3, LGALSL, NCR3, MAGEH1, CPXM1, ALDH1B1, CHRNA2, IER5, CYP2J2, RELN, PTPN3, PERP, CCDC159, NFKBIZ, TP53INP1, MRPS28, ZNF662, CKAP4, NOTCH1, CREB3L3, JAML, TMSB10, SPOPL, STX11, VCL, CEBPB, BUB1B, NHS, EDAR, LRRC8D, TSPAN5, NPTXR, ZBP1, SPOCK3, NET1, PRICKLE1, FZD3, XCL1, SPTBN2, ZNF774, SPECC1, GNG8, TFRC, ADGRE1, PPP1R3F, CACNB2, PHLPP1, GNB4, G6PC3, BATF, CARMIL1, IL2RA, REPS2, PHTF1, GPR15, SLC35F2, FBP1, ADAMTS17, NFKB2, ANKRD34A, SYP, POC1A, AIF1L, TNFRSF9, ANGPTL6, RAB11FIP1, CPM, ADPRM, MEGF6, MFSD2A, TBC1D4, ZNF563, SLC43A1, MPST, WNT5A, TPD52, MPP7, ISM1, ETNK2, HBEGF, PHLDB2, EPHA4, LRRN1, PDE4DIP, MRC1, TRABD2A, CHST11, SLC35G3, UCK2, SEC14L1, LDB2, DAB2IP, HFE, HELB, USP51, ST6GALNAC1, PLAC8, SYTL3, CSF2RB, ITGB8, LACC1, SSX2IP, BMAL2, LAMA2, TNFSF11, IL12RB2, ZFPM1, TBXAS1, DLGAP4, HTR2B, HMOX1, WWTR1, PALD1, FST, RCN3, NTNG2, PLXDC1, MDK, GZMA, NCALD, MERTK, DST, GBP2, AXIN2, SPTBN5, TYMP, SPEG, FOXP3, ATP2C1, IL7R, PLEKHG1, CENPF, GUCY1B1, DGKH, P2RY10, ADGRV1, NHSL3, MYO5C, SAMSN1, HKDC1, SIPA1L2, MED12L, GPR183, KRT2, CLSTN2, HPGD, ATP6V0E2, GP5, RFLNB, DNAH8, VOPP1, RAB3A, EFHD2, WDR27, GBP1, DAZL, LAIR2, CDC14A, LAG3, TEC, OXER1, GBP5, HVCN1, SVOPL, AJM1, PLAGL1, GPR68, HHIP, TMT1A, TTC39B, ZNF280B, GAB1, CHAC2, HS3ST3B1, PMAIP1, SH3TC1, PTAFR, NAGA, SLC27A3, CIAPIN1, PHEX, CRACDL, OSBPL1A, TMIE, DMXL2, BCAT1, GPR146, SFMBT1, ABCA2, TNFRSF1B, RNASE6, FBLN7, SMIM24, VSIG4, CTTNBP2NL, GRB10, SYT11, NR4A3, DTX1, TJP2, FAM86B1, MARCHF3, ITGA5, NOSIP, LCOR, ITPRIPL1, TRAF2, CD83, GOLIM4, KLLN, FBN1, ANKS6, IGSF3, ECT2, RHOBTB1, NLRP14, ULK2, RARG, RAB27B, IMPG2, ARG1, VASH1, LENG9, IRAK3, C3orf52, DPPA4, IFIT2, PYGB, SGPP1, KIAA1671, RGS16, NFKBIE, BCL2L14, RHOU, NRROS, CRACD, IRF5, NTRK1, GPR155, FUT8, GRIN3A, JAKMIP1, ITPR1, AFAP1L2, ZC3H12C, FGL2, GRINA, STAT4, EPAS1, HPSE, NRSN2, LAYN, TMEM229B, TNFRSF13B, PARP8, CLDN1, TNIP1, SLC35B2, GCSAM, FAM184A, GPD1L, ADCY9, HCAR1, MRC2, SAE1, CR1, PTPRO, FNDC3B, SLCO3A1, CLMN, LRRC4, LRRN3, C8orf88, DNM3, RAB30, GLB1L3, CPQ, VIM, CLEC4A, CXXC5, TLR7, NRP1, TSHZ2, CRIP1, LMO4, DTX4, TIGAR, S100A4, REC8, TRAT1, IL18R1, PTGER2, FLVCR2, PIK3AP1, TP53I11, CDC50B, CLEC17A, PZP, FAM43A, ADD2, BBOF1, IL1R1, ADCY3, S1PR4, PPFIBP2, GPA33, FLOT2, CTDSPL, GK, EOGT, GPRIN3, ARHGEF37, SCN9A, GABARAPL1, ZNF467, DUSP14, PCED1B, DEPTOR, C2orf15, RBFOX2, METTL24, FAT3, ABCB1, MEI1, TIGIT, FRMD6, CD200, ZC3H7A, GBP4, LINGO3, SMPD3, LAMB1, REEP2, SNED1, ITSN1, PON2, CXCR3, ANXA1, TSKU, PANK1, RGMB, NDNF, EPHX2, TAGLN2, IVNS1ABP, SARM1, THEM5, SLC22A15, ATP1B1, TLR1, FHL2, RHOBTB3, PYCR1, LIPN, PHKA1, CHST2, GLB1, RELL1, NIPAL2, RIPOR2, RASGRF2, SPATA31H1, GTSF1L, ARHGEF3, ACER3, SLC2A13, B3GNT5, RPS3A, PCBD1, UBE2T, NEK3, EPS8L2, PTPRB, DLD, ARRB2, RGS1, FAM124B, HABP4, ZDHHC23, GARRE1, F2R, EPHA2, DACT1, TMEM64, TNFRSF10D, PCDH9, ZNF462, PRDM1, CASS4, ARPP21, HOOK1, RUNX1, CSF1, PNP, PRKCA, RNF43, CDC14B, NIBAN2, LSR, STAM, MGAT4A, ENPP2, ENC1, GOLGA7B, MEX3C, KCNQ3, RAI2, ELAVL4, HILPDA, CD109, LAMP3, CD274, TSPAN9, PLEK2, RLN1, PRDM11, ZNF660, CNN3, VDR, SLC37A2, PDE4A, ST6GALNAC3, ITGA1, HMGN5, DUSP10, RBM47, WWC2, CD74, TNFSF13B, MAP3K14, SWAP70, MB21D2, TBC1D5, ATOX1, TSHR, HACD1, PLA2G2C, COL6A3, SQLE, ZSCAN9, SMAD1, PIGV, CENPM, PHKB, COL1A2, BBC3, ZBTB18, LTA, TYMS, PRRT3, TMEM62, SETBP1, ADAM23, GIMAP8, KIRREL1, NCF4, CD101, RSAD2, HS3ST1, ZG16B, FCHSD1, CD226, NPDC1, PCK2, ACTN1, EFHC1, OPCML, PELI1, RXRA, MAP3K8, CD79A, PLN, IGFBP5, NCF2, CD300A, FBXO34, EXD3, CDC7, HIP1, ZNF334, DNAI4, SLC40A1, RPS15A, DNMBP, GABRD, CD58, SEMA7A, PRXL2A, PI16, A2M, CSMD1, GNG4, RORA, SLC22A5, CEP112, TMEM120A, SIAH3, HECTD2, LPL, ARHGAP32, DUSP4, CCL22, TMPRSS6, NIBAN3, CYP7B1, SEMA6A, CCDC102B, AHRR, FAXDC2, ZNF619, AKR1C2, CMTM7, RPL26, LIPC, SLC9A7, FOXO1, LRRC32, NPAS2, KLHL22, MAP7, SGPP2, IFNAR2, RNF212, DLG4, CXADR, NTRK3, THG1L, CHST12, PIEZO2, NETO2, UST, FAM135A, CDC42BPB, TLR5, SULT1B1, ZDHHC24, GIPC3, ENPP4, ST7, CD244, POU2F2, REL, DENND5A, RASAL1, NRIP1, TMEM220, PPP1R12B, AKAP5, ZNF221, EDNRB, SESN1, FCGRT, CADM4, SELP, PARVB, CACNA2D2, NDST3, RBMS3, RASL11A, COL6A2, CDCP1, INPP1, SEPTIN5, PREX1, SYTL2, MCC, IGFBP4, MYO1F, ACSL6, ST8SIA1, ICAM1, FGFRL1, TNFRSF4, AHNAK, CTLA4, BAG3, FGFBP2, TNFAIP3, ZNF704, NCR3LG1, TRIB1, IRF8, ANKRD6, PRF1, VIPR1, RFTN1, NEGR1, CD200R1, ZC3H12D, COL1A1, ABAT, TNIP3, PLEKHF1, BST2, DDIAS, IZUMO4, PDLIM7, ARRDC3, ITGB7, RIMS3, TRIM2, ADAMTS1, MTSS2, FAM20A, ARSD, WIPI1, FABP5, CHGB, TXNDC11, CCDC122, ZFTA, HRH2, FUCA2, KANK1, SLC25A4, MEST, IL4R, ACVR2A, FGFR3, KBTBD11, SLC15A3, HGF, AUTS2, MBOAT2, WNT10A, ACTA2, MCTP1, APOBEC3C, RYR1, OTUD7B, IRF4, TRAF1, CCNB2, B3GNT2, TIGD2, SH3BP5, ASPNAT, LMCD1, NELL2, ENPP5, PAM, TMPRSS3, ARAP3, DRP2, PCSK5, PGLYRP2, ADAT2, ZNRF3, ZNF215, LONRF1, GPR65, AFAP1L1, ARHGEF12, NT5C, ITIH5, PLPP3, DLL1, ITFG1, KAZN, TSPAN32, CCDC50, CPNE2, P2RY1, BCL6, PDZD4, GINS1, CST7, TASL, TMPRSS13, PROB1, CD27, ALDH4A1, ALDH7A1, GCNT2, STX3, SERPINB9, PTMS, B4GALT5, FN1, KIF24, MYO7A, TMCC3, USP44, BIRC3, E2F3, FLNA, TMEM200A, TIFA, SESN3, ZCCHC12, LZTS1, ZCCHC24, MTURN, CUX2, C12orf42, SLC43A2, RNF144A, CDH1, CIMAP1B, DCHS2, GFI1, CD79B, CAMK4, TENT5C, HES4, ABCB10, FHIT, IL18RAP, MAP3K5, TCEAL3, FADS1, EPB41L2, RASGRP4, CFLAR, CAPN2, FZD6, OSM, MEOX1, MAP2K1, C3orf62, BHLHE40, LZTFL1, CRTAM, SLC1A5, RFESD, LY86, ADARB1, FRY, S100B, LTB4R, INPP5F, YPEL4, CABLES1, KCNS3, CTPS2, CACNA1I, AMIGO1, PTGS2, IER3, PLS3, BCL2L1, SIGLEC10, IKZF3, FBLN2, CR2, SP140, ASNS, ANXA4, CD1C, SLC29A1, NAA16, PSD

Column: Table3.xlsx-All_Private_DEGs-ensembl_gene_id; Table3.xlsx-All_Private_DEGs-hgnc_symbol; Table4.xlsx-All_Private_DEGs-ensembl_gene_id; Table4.xlsx-All_Private_DEGs-hgnc_symbol
Genes (202): EXD3, AKR1C2, JAKMIP1, ITGB8, BFSP2, SLC37A2, ROM1, EBI3, CELSR3, TNFRSF13B, SLC25A4, GPR146, BMAL2, ARAP3, CDK14, FCHO2, WWTR1, PZP, METTL24, SLC35G3, CIMAP1B, RASGRF1, MRC1, NETO2, UTS2, PTPRB, PTGS2, CSF2RB, ENOX1, PERP, LYN, PHKA1, NTNG2, IL1R1, FABP5, KCNQ3, CCL22, TLR2, FAXDC2, PTCHD1, GRIN3A, XCL1, CABLES1, ACTG2, SLC14A1, LRRC4B, ATP1A4, DAZL, PCDH7, FBXO2, SLC22A15, FGFR3, CSMD1, GPR161, HGF, RAB31, FBP1, CHRNA6, IRF5, TNFRSF11A, GPR15, HMOX1, HACD1, FN1, BTNL8, CCDC81, CDC50B, PCDH12, TNFRSF8, TMPRSS6, SELP, NPDC1, CAV1, HHIP, PRICKLE1, TENT5C, LINGO3, CFAP95, ADGRV1, ENPP3, LENG9, CXCR5, LMNA, NPW, FAM20A, TMPRSS13, IL15RA, SIGLEC10, PLS3, ERRFI1, CLEC17A, SLC25A29, NRP1, HDAC9, HTR4, CDC14B, SLITRK1, RELN, ZCCHC24, MCF2L2, IL33R, LGALSL, SSH3, ETNK2, ISM1, CCDC122, CNR2, TUBA3E, CLSTN2, HES4, ADPRH, ANKRD33B, IZUMO4, CDC42BPA, IL2RA, RASGRP4, ZNF334, GTSF1L, MERTK, ACTN2, PIEZO2, TSPAN13, LACC1, FST, THSD7A, HAVCR1, FANK1, KANK3, HS3ST1, PTGER2, TTC7B, ICAM1, MED12L, SAMD4A, GAB1, TSHR, ACTA2, TMPRSS3, SPATA31H1, FAT3, MAP3K8, NCF2, NTRK1, UBE2QL1, HLA-DQB1, CCR8, C3AR1, CREB3L3, RAI2, CYP7B1, ZNF221, ROR1, SLC12A8, GASK1A, NIPAL2, FLVCR2, LIPN, OSM, RNF175, LAMA2, SLIT1, NIBAN3, CASQ1, RYR1, ZSCAN9, A2M, TMCC3, LRRC32, ZG16B, B3GNT5, IL12RB2, FAM124B, SPINT1, YPEL4, KCNS3, CX3CR1, ZNRF3, NHS, MDGA1, TBX21, IL18RAP, CPE, OXER1, PLXNB2, ASPNAT, LPL, OPCML, DNAH8, DIRAS3, MCAM, COL1A1, TOR4A, CLNK, TRPC1, STAC, OTOF, CLDN16, CXCR3, CHRNA2, PNOC, HAAO, ARG1

Column: Table3.xlsx-KEGG_Cytokine-cytokine_receptor-ID_hsa04060_Name_Cytokine-cytokine_receptor_interaction; Table3.xlsx-KEGG_Cytokine-cytokine_receptor-Unnamed_1
Genes (16): CXCR5, TNFRSF8, IL12RB2, OSM, CSF1, CCR8, TNFRSF11A, TNFRSF18, CXCR3, TNFRSF13B, IL1R1, IL15RA, CCL22, CX3CR1, CSF2RB, IL33R

Column: Table3.xlsx-BP_leukocyte_migration-ID_GO_0050900_Name_leukocyte_migration; Table3.xlsx-BP_leukocyte_migration-Unnamed_1
Genes (22): FN1, CNR2, IL1R1, ICAM1, CYP7B1, CCL22, CAV1, SELP, TNFRSF11A, CXCR3, TBX21, CX3CR1, TNFRSF18, HMOX1, COL1A1, MERTK, LYN, CXCR5, GPR15, CSF1, C3AR1, EDNRB

Column: Table3.xlsx-BP_cell_chemotaxis-ID_GO_0060326_Name_cell_chemotaxis; Table3.xlsx-BP_cell_chemotaxis-Unnamed_1
Genes (15): CXCR3, CCL22, LYN, NRP1, HGF, CXCR5, EDNRB, CYP7B1, CCR8, C3AR1, CSF1, CX3CR1, GAB1, TNFRSF11A, CNR2

Column: Table3.xlsx-BP_cell-cell_adhesion_via_plasm-ID_GO_0098742_Name_cell-cell_adhesion_via_plasma-membrane_adhesion_molecules; Table3.xlsx-BP_cell-cell_adhesion_via_plasm-Unnamed_1
Genes (12): LRRC4B, ICAM1, PCDH12, PLXNB2, FAT3, CLDN16, NTNG2, MDGA1, SLITRK1, CLSTN2, SELP, PCDH7

Column: Table3.xlsx-BP_angiogenesis-ID_GO_0001525_Name_angiogenesis; Table3.xlsx-BP_angiogenesis-Unnamed_1
Genes (18): THSD7A, FN1, HGF, CAV1, TMPRSS6, HDAC9, NRP1, CX3CR1, GAB1, CXCR3, ITGB8, C3AR1, HMOX1, PTPRB, PTGS2, ISM1, ANGPTL6, MCAM

Column: Table3.xlsx-KEGG_Neuroactiv_ligand-receptor-ID_hsa04080_Name_Neuroactive_ligand-receptor_interaction; Table3.xlsx-KEGG_Neuroactiv_ligand-receptor-Unnamed_1
Genes (9): HTR4, EDNRB, PTGER2, GRIN3A, CHRNA6, CHRNA2, C3AR1, CNR2, TSHR

Column: Table3.xlsx-BP_response_to_molecule_of_bact-ID_GO_0002237_Name_response_to_molecule_of_bacterial_origin; Table3.xlsx-BP_response_to_molecule_of_bact-Unnamed_1
Genes (15): PTGER2, IRAK3, IL12RB2, CSF2RB, TNFRSF11A, EDNRB, CNR2, ARG1, CX3CR1, MRC1, SELP, ICAM1, PTGS2, LYN, IRF5

Column: Table3.xlsx-BP_sensory_percep_mech_stimulus-ID_GO_0050954_Name_sensory_perception_of_mechanical_stimulus; Table3.xlsx-BP_sensory_percep_mech_stimulus-Unnamed_1
Genes (9): ADGRV1, ICAM1, TMPRSS3, CLIC5, PIEZO2, NTRK1, COL1A1, ROR1, OTOF

Column: Table3.xlsx-BP_acute_inflammatory_response-ID_GO_0002526_Name_acute_inflammatory_response; Table3.xlsx-BP_acute_inflammatory_response-Unnamed_1
Genes (8): ICAM1, OSM, TNFRSF11A, PTGS2, EDNRB, FN1, C3AR1, CREB3L3

Column: Table3.xlsx-BP_positive_reg_cell_motility-ID_GO_2000147_Name_positive_regulation_of_cell_motility; Table3.xlsx-BP_positive_reg_cell_motility-Unnamed_1
Genes (18): TNFRSF18, HDAC9, PTGS2, RELN, SELP, CAV1, COL1A1, MCAM, IL1R1, HGF, HMOX1, NRP1, CSF1, C3AR1, ICAM1, FN1, LYN, GAB1

Column: Table5.xlsx-T_N_M-Unnamed_0; Table5.xlsx-T_N_M-Unnamed_1
Genes (9): GPR15, ICAM1, HLA-DQB1, TBX21, MAP3K8, LMNA, CXCR3, JAKMIP1, NPDC1

Column: Table6.xlsx-Expression-ensembl_gene_id; Table6.xlsx-Expression-hgnc_symbol
Genes (45): HMOX1, NHS, TNFRSF13B, IL18RAP, SLC22A15, CDC50B, MCF2L2, TMCC3, CREB3L3, IRF5, NETO2, CDC14B, FAM124B, ARG1, CCR8, B3GNT5, ARAP3, FANK1, IL1R1, BFSP2, LRRC32, HDAC9, IL12RB2, ACTG2, CYP7B1, FLVCR2, NIPAL2, PLS3, UTS2, RYR1, CSF2RB, BMAL2, ADPRH, GAB1, GPR146, LACC1, TNFRSF11A, TSHR, XCL1, ZG16B, KCNQ3, LAMA2, RAB31, RNF175, RASGRP4

Column: Table7.xlsx-ST7-ensembl_gene_id; Table7.xlsx-ST7-hgnc_symbol
Genes (128): EBI3, RNF175, ZNF221, FAT3, FGFR3, LACC1, PHKA1, PCDH7, THSD7A, UTS2, NPW, SLIT1, STAC, CABLES1, PRICKLE1, ACTN2, BMAL2, CLSTN2, OTOF, TUBA3E, CCR8, ATP1A4, ROM1, ROR1, MERTK, PTCHD1, SLC37A2, SLC35G3, RELN, CLEC17A, UBE2QL1, FLVCR2, CSMD1, CREB3L3, ENOX1, IL33R, DAZL, GTSF1L, TTC7B, BTNL8, LYN, CCL22, B3GNT5, TOR4A, CNR2, RAB31, ACTG2, ZNF334, FANK1, RYR1, CPE, IL1R1, SPINT1, TNFRSF11A, RASGRF1, CCDC122, ANKRD33B, GAB1, KCNS3, PTPRB, PLS3, LRRC4B, CHRNA2, IL12RB2, TSPAN13, OPCML, GPR146, NTRK1, MRC1, TNFRSF8, SPATA31H1, LIPN, HMOX1, HS3ST1, LAMA2, TMPRSS6, SLC22A15, METTL24, HGF, KANK3, PIEZO2, PTGS2, HAAO, IL2RA, ITGB8, LGALSL, SLITRK1, TNFRSF13B, FN1, SLC12A8, TMPRSS3, A2M, ADPRH, ENPP3, HHIP, OXER1, GPR161, IL18RAP, CHRNA6, SIGLEC10, HACD1, FAM20A, KCNQ3, CASQ1, AKR1C2, CX3CR1, LPL, HTR4, GASK1A, PNOC, NRP1, WWTR1, CCDC81, CLNK, ASPNAT, CLDN16, DIRAS3, IZUMO4, ZG16B, MED12L, CYP7B1, NIBAN3, FST, IRF5, CAV1, XCL1, NHS, FABP5
